Paper: PMC6172843
Gene lists read by software from the paper's tables and supplementary files (Rummagene). Names were converted to human gene symbols, whatever the organism studied; row order is not kept.

Column: 13059_2018_1523_MOESM6_ESM.xls-Sheet1-Table_S5_mRNAs_variation_abundance_1_5-fold_in_YBX1-knockdown_BGC-823_cells
Caption: of HOXC-AS3 knockdown compared with those of YBX1 knockdown using RNA transcriptome sequencing (Fig. **6**)  Table S5. The mRNA variation abundance (≥1.5-fold) for YBX1-knockdown in BGC-823 cells. (XLS 236 kb)
Genes (1452): AACS, AARS1, AARS2, ABCA13, ABCC4, ABCD1, ABHD4, ABL1, ABL2, ACACA, ACAT2, ACBD5, ACSF2, ACSL1, ACTG1, ACTR1A, ACTR2, ACVR1B, ADAM17, ADAMTS5, ADAMTSL4, ADGRF4, ADGRG3, ADGRL1, ADM2, ADPRHL1, ADPRM, AFAP1, AFF4, AGFG1, AGPAT1, AIF1L, AKAP12, AKR1C2, AKR1C3, AKR1C4, ALDH1B1, ALDH1L2, ALDH3A1, ALDH9A1, ALDOC, ALPG, ALPI, ALPP, AMFR, AMIGO2, AMMECR1L, AMOTL2, AMPD3, ANGPTL4, ANKRD11, ANKRD26, ANKRD27, ANKRD33B, ANLN, ANO2, ANPEP, ANTXR2, ANXA1, ANXA6, ANXA8, ANXA8L1, AP1AR, AP1M2, AP3M1, AP3S2, APOBEC3B, APOC3, APOLD1, AREG, ARF1, ARFRP1, ARHGAP28, ARHGAP31, ARHGAP39, ARHGAP5, ARHGEF3, ARID3A, ARL13B, ARL4D, ARPC3, ARPC5, ARPIN-AP3S2, ARRDC4, ARSD, ASB1, ASB9, ASF1B, ASNS, ASPH, ASRGL1, ASS1, ATAD1, ATF5, ATP13A3, ATP2B4, ATP6V0E1, ATP6V1B1, ATP8B1, ATP8B3, ATXN7L3B, AURKA, AVL9, AXL, B3GALT6, B4GALNT2, BABAM1, BACE2, BACH1, BAD, BAG1, BCAM, BCL2L11, BCL2L15, BDKRB2, BEAN1, BEST1, BIRC2, BIRC5, BLTP3A, BNC2, BRK1, BRSK1, BTBD10, BTN3A1, BTN3A2, BTN3A3, BTRC, BUB1B, C10orf88, C11orf68, C19orf25, C19orf44, C1QTNF6, C1R, C1orf198, C1orf52, C20orf96, C4A, C4B, C4BPA, C4orf46, C6orf132, CABLES2, CACNA1G, CAMTA2, CANT1, CAPN15, CARD6, CARS1, CARS2, CASD1, CASP1, CATSPER2, CAV1, CAVIN1, CBFA2T2, CBS, CC2D2A, CCDC117, CCDC174, CCDC59, CCDC80, CCDC81, CCDC91, CCL26, CCN1, CCNB1, CCNB2, CCNF, CCNT1, CCNT2, CCNYL1, CCS, CD22, CD24, CD44, CD46, CD82, CDC20, CDC25C, CDC37L1, CDC40, CDC6, CDCA2, CDCA3, CDCP1, CDH1, CDH13, CDH5, CDK1, CDK17, CDK18, CDK2, CDK8, CDKN2C, CDKN3, CDYL2, CEACAM7, CELSR2, CENPA, CENPI, CENPK, CEP120, CEP41, CEP63, CEP68, CEP95, CFH, CFL2, CHAC1, CHAC2, CHDH, CHEK2, CHIC2, CHMP2B, CHP1, CHTF18, CHUK, CILK1, CKMT1A, CKMT1B, CKS2, CLASP2, CLBA1, CLDN1, CLIC3, CLIP2, CLIP4, CLPTM1, CLTRN, CMC4, CMYA5, CNGB1, CNIH2, CNN3, CNPY4, CNTRL, COG2, COL12A1, COL15A1, COL17A1, COL1A1, COL4A1, COL4A6, COL9A2, COQ8A, COTL1, COX7C, CPD, CPEB2, CPLANE2, CPNE2, CPNE3, CRABP2, CRACD, CRACDL, CRAMP1, CREBRF, CRKL, CRY2, CRYZ, CSDC2, CSF1R, CSGALNACT2, CSNK1G3, CSRP2, CSTPP1, CTSL, CXCL2, CXCL8, CYFIP1, CYGB, CYP11A1, CYP1A1, CYP1B1, CYP26B1, CYP2S1, CYRIB, DAB2, DAPP1, DBNDD2, DBNL, DCAF11, DCAF17, DCAF4L1, DCBLD2, DCLRE1A, DCN, DCP1B, DCP2, DCTPP1, DCUN1D3, DDI2, DDIT3, DDR1, DDX39A, DEMA1, DENND1B, DET1, DGKA, DGKE, DGKH, DHCR24, DHCR7, DHFR, DHRS2, DHRS4, DHTKD1, DICER1, DLG3, DLGAP5, DLX3, DMBT1, DMD, DMPK, DNAH1, DNAJA1, DNAJA3, DNAJB1, DNAJC27, DOK3, DPYSL3, DRC12, DTD2, DTX4, DUS4L, DUSP11, DUSP2, DUSP4, DUSP5, DUSP6, DUSP9, EAF1, ECM2, EDN1, EDN2, EDRF1, EEPD1, EFEMP1, EFHD1, EFNA1, EFNA4, EFR3B, EFTUD2, EHD4, EHF, EHMT2, EI24, EIF3L, ELFN1, ELK1, ELK3, ELMO3, EMC1, EMP1, EMP2, ENC1, ENTPD4, ENTPD6, ENTPD8, EOGT, EPB41, EPB41L4A, EPRS1, EPS15L1, EPS8L3, ERCC6L, EREG, ERG28, ERMP1, ERN1, ERP29, ERRFI1, ESCO2, ESPN, ETV5, EZH1, F11R, F3, FAAP24, FADS2, FAM111B, FAM131A, FAM135A, FAM167A, FAM219A, FAM234B, FAM3A, FANCB, FARP1, FASN, FBLN5, FBXL20, FBXL5, FBXO17, FBXO33, FCMR, FDFT1, FEM1B, FERMT2, FERMT3, FGD4, FGD6, FGF2, FGFBP1, FGR, FHIP1A, FHIP2A, FKBP1A, FLOT2, FLRT1, FMNL2, FNDC3A, FNDC3B, FNIP1, FOSB, FOSL1, FOXK1, FOXL1, FOXM1, FOXN1, FOXO3, FOXO6, FOXRED2, FRRS1, FSAF1, FST, FTL, FXYD3, FZD4, FZR1, G3BP2, GADD45A, GADD45B, GAL3ST1, GAREM1, GAS7, GBE1, GBP1, GDF15, GDPD5, GEMIN6, GFOD1, GFPT1, GFUS, GIN1, GINS4, GIPC3, GLA, GLRX, GLUL, GMNN, GMPPA, GNPDA1, GNPTAB, GNS, GOSR1, GPCPD1, GPD2, GPNMB, GPR161, GPR17, GPR3, GPRASP3, GPRC5A, GPRIN2, GPT2, GRAMD1B, GRHL3, GRIP2, GRPEL2, GSDME, GSTK1, GSTM1, GSTM2, GSTM4, GSTT2B, GTF2F1, GTF3A, GTF3C2, GTPBP10, GTPBP2, GTSE1, GXYLT1, GYS1, H1-0, H1-3, H1-4, H2AC11, H2AC13, H2AC14, H2AC15, H2AC6, H2AC7, H2AX, H2BC11, H2BC12, H2BC15, H2BC17, H2BC18, H2BC21, H2BC5, H2BC9, H3C10, H3C13, H3C14, H3C15, H3C2, H3C4, H3C7, H4C3, H4C5, H4C8, HADHA, HDAC5, HDAC9, HDDC3, HES2, HFE, HHIPL2, HIKESHI, HINFP, HIP1, HIPK1, HJURP, HMGA2, HMGB3, HMGN1, HNF4A, HNRNPA1, HNRNPA1L2, HNRNPAB, HNRNPCL1, HOGA1, HOXB13, HOXB8, HOXB9, HOXC6, HPRT1, HSD11B1, HSD17B12, HSPA1A, HSPA1B, HSPA2, HSPA6, HSPA8, HSPB7, HSPB8, HTATSF1, HTR1D, HYAL1, HYCC2, ICAM5, ICE1, IDO1, IFFO2, IFI35, IFI44, IFIT3, IFRD1, IFT88, IGF1R, IGF2R, IGFBP1, IGFBP3, IGFBP4, IGHMBP2, IGSF3, IL1A, IL1B, IL1RAP, IL24, IL32, IL33R, IL6ST, ILRUN, INCENP, ING4, INHBB, INO80D, INSIG1, IPMK, IPO9, IPPK, IQCB1, IQCN, IRAK2, IRGQ, IRS1, IRS2, ISCA1, ITFG2, ITGA2, ITGA5, ITGB8, ITSN2, JADE3, JMJD1C, JMY, KANK4, KBTBD4, KCNH5, KCNJ18, KCNK5, KCNQ1, KCTD10, KCTD5, KDELR2, KDELR3, KDM1B, KDM7A, KIAA0753, KIAA1755, KIAA1958, KIF18B, KIF20A, KIF21B, KIF3B, KIF4A, KIF4B, KIR2DL3, KIRREL1, KLF11, KLF15, KLHDC7A, KLHL15, KLK10, KLRG2, KNSTRN, KPNA2, KREMEN1, KRT15, KRT17, KRT18, KRT8, KYAT3, L1CAM, LACC1, LAMA1, LAMA4, LAMP1, LAMTOR3, LARS2, LATS1, LATS2, LBH, LCN2, LDLRAD3, LEO1, LFNG, LGALS3, LGR6, LHFPL2, LHPP, LHX6, LIG3, LIMA1, LIPE, LIPH, LITAF, LMBRD2, LMO1, LMO4, LMTK1, LOC102724334, LOC102724474, LOC102724560, LONRF1, LONRF3, LOX, LPCAT3, LPIN1, LPXN, LRATD2, LRG1, LRIG1, LRIG2, LRIG3, LRP6, LRRC27, LRRC58, LRRC59, LSG1, LSM14B, LSS, LTK, LUM, LURAP1L, LXN, LY6D, LYSET, LYST, MAFG, MAGED2, MAN1B1, MANBA, MANF, MAOB, MAP1A, MAP3K5, MAP3K9, MAPK13, MAPK1IP1L, MAPK4, MAPK6, MAPKAP1, MAPKAPK2, MAPKAPK5, MAPT, MARCKS, MARCKSL1, MARK4, MATN2, MBD6, MBNL2, MCAM, MCCC2, MCUB, MDM4, ME3, MED10, MED12, MED30, MED6, MEF2A, MEF2D, MELK, MEOX1, MET, METAP1, METTL1, METTL16, MFHAS1, MFNG, MFSD8, MGST1, MGST3, MICA, MIER2, MIGA1, MINDY2, MIX23, MKI67, MKNK1, MKRN3, MLEC, MLLT10, MMAB, MMP24, MMP7, MMS22L, MOAP1, MORF4L2, MORN4, MOSMO, MOSPD2, MPI, MPST, MPZL2, MRNIP, MRPL11, MRPL18, MRPL9, MRPS33, MRRF, MRS2, MSMO1, MSN, MSRB1, MST1, MT1E, MTF1, MTF2, MTHFD2, MTMR3, MTMR9, MTURN, MUC13, MUC16, MUC5B, MVK, MVP, MXD3, MXD4, MXI1, MYBL2, MYD88, MYEOV, MYLK, MYO10, MYO15B, MYO1A, MYO1G, MYO9B, MYORG, MYZAP, NABP2, NACC2, NAGA, NAT1, NAXD, NAXE, NBEAL1, NBPF1, NBPF12, NBPF15, NBPF26, NBPF9, NCAPD2, NCAPH, NCCRP1, NCOA7, NDC1, NDEL1, NDUFA1, NEBL, NECAB2, NECAP1, NEDD9, NEFH, NEU3, NFE2, NHERF1, NHSL1, NIP7, NKAPD1, NOC3L, NOTCH3, NPIPA2, NPIPA5, NPNT, NPR1, NPTN, NPTX1, NPTXR, NPY4R, NQO1, NR1D2, NR2C2, NRDE2, NREP, NRGN, NRM, NRP1, NSRP1, NT5DC2, NT5E, NTN4, NUAK1, NUCB1, NUF2, NUP210, NUSAP1, NXT2, OAS3, OASL, OBSL1, OGDH, OGDHL, OGT, OIP5, OLAH, OLFML1, OLFML2A, OLR1, OPN3, ORC1, ORC3, OSGIN2, OSMR, OTUD6B, P2RX1, P2RY6, P3H3, PABPC4, PADI2, PADI3, PAGR1, PALM, PAOX, PARD6B, PARP14, PC, PCBD1, PCK2, PCLAF, PCNX2, PCSK1, PCSK9, PCYOX1L, PDCD11, PDE10A, PDE2A, PDE4D, PDE9A, PDHX, PDK4, PDZD11, PDZD7, PDZK1, PDZK1IP1, PEDS1, PER2, PFDN2, PGGHG, PGM1, PGM3, PGPEP1, PGS1, PHEX, PHKB, PHLDA1, PHLDB1, PHLDB2, PHOSPHO1, PIBF1, PIEZO2, PIF1, PIK3CD, PIM1, PIMREG, PITPNC1, PKD1, PLAAT2, PLAAT4, PLAU, PLCD4, PLCH2, PLCL2, PLCXD1, PLD2, PLEKHA4, PLEKHB2, PLIN2, PLK1, PLXDC1, PLXNA2, PMAIP1, PMM2, POFUT2, POFUT3, POLE, POU5F1, PPAT, PPCS, PPIP5K1, PPM1K, PPP1R14B, PPP1R15A, PPP1R26, PPP1R37, PPP1R3B, PPP2R2B, PPT1, PRDM8, PREB, PRKAA2, PRKG1, PRMT7, PRNP, PRPF3, PRPF6, PRPS1, PRPS2, PRR13, PRR5, PRSS23, PRTG, PRXL2B, PSAT1, PSCA, PSD4, PSKH1, PSMB5, PSMB8, PSMB9, PSME2, PSORS1C1, PSPH, PSRC1, PTAFR, PTBP1, PTBP2, PTCH1, PTMA, PTMS, PTPA, PTPN12, PTPN21, PTPN4, PTPRB, PTPRJ, PTPRM, PTTG2, PXK, PYGL, PYROXD1, QPRT, QSOX1, R3HDM1, RAB11FIP1, RAB11FIP4, RAB12, RAB26, RAB27B, RAB2A, RAB32, RAB8B, RAET1L, RARRES1, RARRES2, RASGEF1A, RASSF5, RBCK1, RBM12, RBM15, RBMS1, RBMX, RBP1, RBSN, RCC1, RCE1, RENBP, RFLNB, RGMB, RGPD5, RGS3, RHBDD1, RHNO1, RHOA, RHOG, RHOU, RHOV, RIC1, RICTOR, RITA1, RMND5A, RND1, RNF14, RNF169, RNF2, RNF208, RNF214, RNF24, RNF41, RNF6, RNFT2, RNH1, RNMT, ROBO1, RP9, RPA4, RPGR, RPIA, RPL36AL, RPS27L, RPS6KA1, RPSA, RREB1, RS1, RSL24D1, RTN2, RTN3, RUFY2, RUNX1, S100A2, S100A4, S100PBP, SAA1, SACK1D, SAMD8, SAMD9L, SAMHD1, SAPCD2, SBDS, SBF2, SCARA3, SCD, SCIN, SCML2, SCNN1A, SCUBE1, SEC14L1, SEC24D, SEC61A1, SEC61B, SECISBP2, SELENBP1, SELENON, SELENOP, SEMA4B, SEMA4C, SEMA4D, SEMA7A, SENP5, SEPSECS, SERF1A, SERINC1, SERPINE1, SERPINE2, SESN2, SETDB1, SFT2D3, SGPL1, SH2B3, SH2D3A, SH2D5, SH3BGRL, SH3BP1, SH3BP2, SH3RF1, SH3YL1, SHB, SHMT2, SIK3, SINHCAF, SIX2, SKP2, SLC10A3, SLC12A3, SLC15A3, SLC16A7, SLC1A5, SLC20A1, SLC22A15, SLC25A13, SLC25A3, SLC25A35, SLC25A36, SLC25A39, SLC25A45, SLC27A2, SLC28A1, SLC2A3, SLC2A5, SLC2A6, SLC30A1, SLC31A1, SLC35E2B, SLC37A4, SLC38A12, SLC39A1, SLC39A6, SLC43A1, SLC43A3, SLC51B, SLC5A6, SLC6A12, SLC6A9, SLC7A11, SLC9A1, SLCO2B1, SLF1, SLX1A, SMC1A, SMOC1, SMOX, SMPD1, SMPD2, SMPDL3B, SMS, SNCA, SNRNP200, SNRNP25, SNRNP35, SNRPD3, SORCS2, SOWAHC, SP4, SPAG5, SPATA2, SPECC1L, SPIN3, SPINK5, SPOCD1, SPOPL, SPRED2, SPRY2, SPRY4, SPTSSA, SQLE, SRD5A1, SREBF1, SRGAP1, SRGAP3, SRI, SRM, SRRM3, SRRM4, SSBP3, SSH2, ST14, ST6GAL1, ST6GALNAC4, STAR, STARD4, STARD8, STC2, STEAP3, STEAP4, STIL, STK38, STK39, STK40, STRA6, STXBP3, STXBP6, SUCLA2, SULT1A1, SUN1, SUOX, SURF4, SYCE2, SYNC, SYNPO, SYT12, TACC1, TAF12, TAF1A, TAF4B, TAGLN2, TAMM41, TANC2, TAPBPL, TARS1, TATDN2, TBC1D1, TBC1D5, TBC1D8, TBCEL, TCF7L2, TCFL5, TEAD2, TENT5B, TEX2, TFAP4, TFPI, TGFA, TGFBR2, TGFBR3, TGIF1, TGM1, TGOLN2, THBS3, TICRR, TIPARP, TIPE1, TJP3, TK1, TLE2, TMC7, TMED4, TMED5, TMEM116, TMEM135, TMEM143, TMEM14B, TMEM184B, TMEM209, TMEM231, TMEM254, TMEM267, TMEM268, TMEM37, TMEM47, TMEM53, TMEM87A, TMEM92, TMEM97, TMT1B, TNFRSF12A, TNFRSF1B, TNFSF12-TNFSF13, TNFSF13, TNIP1, TNKS2, TNNC1, TNPO3, TNRC18, TNS1, TOB1, TOR1AIP2, TP53, TP53I11, TPBG, TPD52L1, TPM3, TPM4, TPRG1L, TPST1, TRAK2, TRANK1, TRIB3, TRIM14, TRIM21, TRIM29, TRIM31, TRIM33, TRIM5, TRIM66, TRIOBP, TRIP13, TRIT1, TRMU, TROAP, TRPS1, TSN, TSNAX, TSPAN1, TSPAN13, TSPYL1, TSSK6, TST, TTF2, TTLL12, TTPAL, TUBA1A, TUBA1B, TUBA1C, TUBB, TUBB4B, TUBB6, TUBE1, TULP4, TUSC2, TXLNG, TXN, TXNIP, U2AF1L4, UBA7, UBASH3B, UBD, UBE2D4, UBE2L6, UCP2, UFC1, UGT1A7, ULBP2, ULK1, UNC5B, UNC5CL, UPK3B, UQCC1, UQCC2, USH1C, USP3, USP37, USP4, USPL1, UTP23, VAMP5, VAV2, VCP, VEGFA, VEGFB, VEGFC, VGF, VIM, VIPR1, VLDLR, VMA21, VPS33A, VTI1B, VTN, VWA5A, WASL, WDR35, WDR44, WDR45B, WFS1, WNT10B, XAGE2, XBP1, XPNPEP3, XPOT, XRRA1, XXYLT1, YARS1, YBX1, YOD1, YRDC, YWHAQ, YY2, ZBED1, ZBTB37, ZBTB43, ZBTB9, ZC3H12C, ZC3H15, ZC3H6, ZCCHC9, ZDHHC2, ZEB1, ZFAND1, ZFP41, ZFP69B, ZIC2, ZKSCAN2, ZKSCAN8, ZMYM5, ZNF134, ZNF140, ZNF160, ZNF217, ZNF229, ZNF23, ZNF239, ZNF26, ZNF263, ZNF280C, ZNF311, ZNF337, ZNF34, ZNF350, ZNF354A, ZNF383, ZNF397, ZNF419, ZNF438, ZNF449, ZNF473, ZNF488, ZNF507, ZNF510, ZNF557, ZNF558, ZNF576, ZNF598, ZNF652, ZNF655, ZNF674, ZNF675, ZNF678, ZNF761, ZNF766, ZNF773, ZNF783, ZNF791, ZNF821, ZNF839, ZNF860, ZNF91, ZNG1F, ZP3, ZSCAN29, ZSCAN32, ZW10, ZWILCH, ZWINT, ZXDC, ZZEF1
